Paper: PMC9701226
Source: Rummagene, which extracts columns of genes from supplementary tables. Genes are given as human symbols even where the study used another organism, and not in the table's order.

Column: 41419_2022_5447_MOESM3_ESM.pdf-2-Unnamed_52
Caption: Original western blots
Genes (9): ACSL4 ALOX15 FTH1 GAPDH GPX4 NFE2L2 SLC7A11 TFRC TP53
